Paper: PMC12356723
Source: Rummagene, which extracts columns of genes from supplementary tables. Genes are given as human symbols even where the study used another organism, and not in the table's order.

Column: 13365_2025_Article_1252.nxml-Table_1-Opioid_Treatment_Main_effect
Genes (9): CXCL10, CCL4, CCL2, CXCL13, CCL22, CCL3, CCL17, CCL11, CCL5

Column: 13365_2025_1252_MOESM1_ESM.docx-0-Chemokine
Genes (8): CCL3, CCL17, CCL5, CXCL10, CCL4, CCL2, CCL11, CXCL13

Column: 13365_2025_1252_MOESM1_ESM.docx-1-Chemokine
Genes (8): CCL11, CCL3, CCL22, CCL17, CCL4, CCL2, CCL5, CXCL10

Column: 13365_2025_1252_MOESM1_ESM.docx-2-Chemokine
Genes (5): CCL2, CCL11, CCL4, CCL3, CCL17

Column: 13365_2025_1252_MOESM1_ESM.docx-3-Chemokine
Genes (8): CCL4, CCL22, CCL3, CCL5, CCL17, CCL2, CXCL13, CXCL10
